Paper: PMC3737236
Source: Rummagene, which extracts columns of genes from supplementary tables. Genes are given as human symbols even where the study used another organism, and not in the table's order.

Column: pone.0068439.s002.doc-0-Gene; pone.0068439.s002.doc-1-Gene
Caption: 25 µg of bisulfite-treated genomic DNA, 0.4 µM forward and reverse primers listed in **Table S2**  Primer sequences and description of all the specific probes that were tested in HRM. (DOC)  Click here for additional data file
Genes (7): FCRL1 SSX1 MMP1 TPO GPM6B MAGEA12 DLGAP5

Column: pone.0068439.s001.xls-Sheet1-Supplementary_Table_S1_Candidate_genes_for_screening_for_epigenetic_biomarkers_of_liver_cancer
Caption: that were induced in HCC tumors as measured by Affymetrix arrays (≥1.5-fold change, P<0.05, **Table S1**)  Candidate genes for screening for epigenetic biomarkers of liver cancer. (XLS)  Click here for additional data file
Genes (47): MAGEC1 SDR16C5 RP1L1 OR10A3 MYH6 MTMR11 SSX1 NT5DC2 MAB21L1 SPECC1 MFAP5 SLC5A11 RASAL2 GRM5 MAGEA1 CST2 CLDN18 MAGEA12 IL17B LAIR2 CLEC4D GLP2R SSX3 TPO KRT14 FCRL1 WFDC12 FAM90A1 CT83 MEP1A NGEF GAST DLGAP5 SLC5A10 KCNE4 GPM6B AMBN UNC45B OR1I1 MMP1 CHRNB3 DKK4 MYT1 PTGDR2 PLB1 SPEM2 EPS8L3
